Paper: PMC13580247
Gene lists read by software from the paper's tables and supplementary files (Rummagene). Names were converted to human gene symbols, whatever the organism studied; row order is not kept.

Column: v1.xml-Table_2-Protein
Genes (13): HP, VTN, MMP2, CRP, PLG, F2, C1S, PLAT, TTR, SPARC, LYZ, SCG5, PZP

Column: v1.xml-Table_2-Symbol
Genes (6): CRP, C1R, LYZ, CLU, HP, PCSK9
